Paper: PMC9618806
Gene lists read by software from the paper's tables and supplementary files (Rummagene). Names were converted to human gene symbols, whatever the organism studied; row order is not kept.

Column: fphar-13-1002363.nxml--Gene_symbols
Caption: and EH were entered into the VarElect interactive platform. The results are presented in **Table 2**  Analysis of Quercetin targets with the phenotype “Essential hypertension” using VarElectGJA1CAV1PPARGFOSCOL3A1RAF1CCND1PTENTGFB1BMP2IL10MMP1ADRB2NOS3IGF2TP53THBDHMOX1MAPK1SPP1IL6CDKN2AIL1BIL1ASMAD4KRASSTAT1TNFSF11IKBKGHLA-BHLA-DRB1FGFR1SOS1JAK2NOTCH1VHLEP300CCR6STAT3BMPR2IL12BFLNAPRTN3TGFBR1AKT1IL12ATGFBR2CYP1A1COMTBRAFWT1FMR1SLC2A10COL1A2
Genes (54): KRAS, FMR1, SOS1, TNFSF11, ADRB2, IKBKG, IL1B, CYP1A1, PTEN, SLC2A10, FGFR1, IGF2, WT1, TGFBR1, CCR6, STAT1, STAT3, CCND1, BMP2, MAPK1, GJA1, HLA-DRB1, HMOX1, IL12B, TGFB1, NOS3, CAV1, COL1A2, IL12A, BMPR2, CDKN2A, THBD, VHL, FOS, IL1A, IL10, HLA-B, RAF1, PRTN3, NOTCH1, JAK2, PPARG, SPP1, SMAD4, BRAF, IL6, COMT, EP300, TGFBR2, AKT1, FLNA, MMP1, TP53, COL3A1
